Paper: PMC3418512
Source: Rummagene, which extracts columns of genes from supplementary tables. Genes are given as human symbols even where the study used another organism, and not in the table's order.

Column: fmicb-03-00275.nxml--A3_family
Genes (6): APOBEC3B APOBEC3C APOBEC3D APOBEC3F APOBEC3G APOBEC3H
